Paper: PMC13526807
Source: Rummagene, which extracts columns of genes from supplementary tables. Genes are given as human symbols even where the study used another organism, and not in the table's order.

Column: v1.xml-Table_1-Target_antigen
Genes (6): CD19, CD33, CD38, CD7, CLEC12A, IL3RA

Column: v1.xml-Table_2-Unnamed_0
Genes (10): ADGRE2, CCR1, CD37, CD70, HSPA5, IL1RAP, ITGB2, LILRB4, MUC1, PVR
